Gene lists read by software from the paper's tables and supplementary files (Rummagene). Names were converted to human gene symbols, whatever the organism studied; row order is not kept.

Genes (20): SFTPA1, SEC14L3, KCNA1, GRIA1, SFTPA2, MYOC, WIF1, SLC18A3, ARHGAP36, RELN, UGT2B11, SLC22A31, DPRX, SERPINB11, OR2V1, GABRB2, DPT, TMPRSS6, VSTM2A, SLC6A15
Column: ol-20-03-2302.nxml--A_Upregulated_mRNAs
Caption: and the expression levels of the identified DEMs in patients with PTC (Table SI; **Table II**)  Multivariate cox regression analysis between OS and the expression levels of DEMsADRA1BRIPPLY3TEKT1PCOLCE2SALL3

Genes (5): ADRA1B, SALL3, PCOLCE2, RIPPLY3, TEKT1
Column: ol-20-03-2302.nxml--Gene_symbol

Paper: PMC7400165
